Gene lists read by software from the paper's tables and supplementary files (Rummagene). Names were converted to human gene symbols, whatever the organism studied; row order is not kept.

Genes (19): IRF9, COXFA4L3, ESM1, FDCSP, CXCL1, PTX3, CXCL2, LCN2, SHISA2, SLC30A1, KIAA0040, PCDH9, ID3, CXCL8, KRT6B, CXCL3, ID1, CCL2, CCL20
Column: 41419_2018_303_MOESM1_ESM.docx-0-Up-regulated_Genes
Caption: 9. Relative to NC, both Sen and NS CMs induced the same upregulation of SLC30A**1**  Supplementary Table 1

Genes (10): RGS3, RGS16, CITED2, H1-3, INSIG1, CITED1, SOCS2, HMGCS1, ADGRF1, SPON2
Column: 41419_2018_303_MOESM1_ESM.docx-0-Down-regulated_Genes
Caption: 9. Relative to NC, both Sen and NS CMs induced the same upregulation of SLC30A**1**  Supplementary Table 1

Paper: PMC5833767
